Paper: PMC2211762
Gene lists read by software from the paper's tables and supplementary files (Rummagene). Names were converted to human gene symbols, whatever the organism studied; row order is not kept.

Column: 20031677.nxml--Symbol
Caption: thyroid, salivary glands, testis, and prostate are represented as shown for 80 selected genes (**Table II**)  Expression of Tissue-specific Genes in Human TECsSCGB2A2FGGPCK2SERPINA5UGT2B10MYH7MYL1MYL2TNNC1TNNI1TNNT2TTNHAPIPKCNK1NEF3PADI2PCDH8PRSS12SSTSV2BSYNGR1SYT1TAC1TM7SF1UGT1A4PRSS2PRSS4RNASE1SCGNPRG2SDC1SEMA3B
Genes (35): CSRP3, AADAC, ACTC1, ACP3, CHRNA1, CHGB, GAL, FGF1, CASQ2, CADPS, AMY2B, CCK, APOA1, ENO3, SPP1, GABBR1, LEFTY1, ADIRF, APOC3, CSN2, DPYS, CLDN4, GABRA5, MB, CGA, ADAM23, CSH2, CALB1, GCG, CNR1, GAD1, AK1, GPR37, FGB, CELA3A

Column: 20031677.nxml--Symbol_1
Genes (32): PRSS12, TNNI1, UGT2B10, KALRN, MYL1, RNASE1, PRG2, PCK2, SEMA3B, PRSS2, MYH7, GPR137B, NEFM, PRSS3, FGG, TTN, TNNC1, TNNT2, UGT1A4, TAC1, SST, SYT1, MYL2, SYNGR1, KCNK1, SCGB2A2, SDC1, PADI2, SERPINA5, SV2B, PCDH8, SCGN
